Paper: PMC6794415
Gene lists read by software from the paper's tables and supplementary files (Rummagene). Names were converted to human gene symbols, whatever the organism studied; row order is not kept.

Column: fmed-06-00220.nxml--Enzyme; fmed-06-00220.nxml--Outcome_of_BHR
Caption: examinations, explored in a cross-tabulation without the adjustments of other covariates are presented in **Table 3**  Cross-tabulation of GST and NAT enzymes with bronchial hyperreactivityGSTM1GSTM3GSTP1GSTT1NAT1NAT2
Genes (6): GSTP1, NAT2, NAT1, GSTM3, GSTT1, GSTM1
